Gene lists read by software from the paper's tables and supplementary files (Rummagene). Names were converted to human gene symbols, whatever the organism studied; row order is not kept.

Genes (299): HCFC1 FERD3L CDC73 GFI1B HBZ DNMT3B ATF7 FUS ASH2L GFI1 BRD4 ELF1 BCL10 DPPA3 EVX1 GTF2I BRAF DDX5 CARM1 EZH2 ATF7IP CBX6 GATA2 AHCTF1 AATF AR BRPF3 CHD1 CBX3 LCOR CDX2 FOXK1 EWSR1 HDAC3 BRCA1 EZH1 ERCC3 ATRX CAMTA1 DUX4 HIF1A ASXL2 DNA2 FOXQ1 CUX1 ARID1A AFF1 ADNP2 FOXM1 FXR1 AHRR HDAC8 ELL2 HHEX CDCA5 DCP1A CLOCK CHD3 ATF6 HEY1 BBX ESR1 ARID3B CBX8 DMRT2 FOXP3 BHLHE40 BMAL2 FIP1L1 CSF1R DPF2 DAXX CTBP2 TASOR GATA6 CTR9 FOXN3 ARRB1 CTNNB1 CD74 CIC ELK4 BMAL1 CEBPD GREB1 E2F4 ETS2 CDC5L GTF3C5 CEBPA FOSB CHAT FOXP2 ERCC6 CTCFL GUCY1B1 DDIT3 EHF EGFR ARID1B AHR SGF29 EBF1 FOXR2 BRD1 GATA4 CRTC2 FGFR1 AGO2 CDX1 GATA1 CREBL2 HEXIM1 FANCD2 BCL11A FOXJ3 BCL11B FOXO1 CREB1 DEAF1 GMEB2 FOXA2 GRHL2 HEYL BACH1 ERG GZF1 ETS1 DR1 CREBBP DNMT3A AGO1 CHD8 CCND2 BRF2 CASP8AP2 FOXJ2 ELL ETV5 DICER1 CDK6 E2F8 CRY1 HIC1 HAND1 CDK8 FOXO4 CCNT2 ARID3A HESX1 EOMES CBFA2T2 HES4 CIITA ELF3 ATF4 APC E2F2 DOT1L DEK GLYR1 ALYREF CDK9 BAP1 EP400 ALKBH1 GATAD1 F2RL1 FOSL2 E2F7 ELK1 FOS CDK7 INTS13 DDX11 DMC1 FOXC1 ARID5B CPSF3 CUL4A EHMT2 CBFB HEY2 CCAR2 CSNK2A1 BHLHE41 AFF4 FOXD3 HIC2 BMI1 ARNT EPOP CTCF GTF2F1 BRD7 EP300 CEBPZ CDK12 GRHL1 DNMT1 ARNT2 ATF3 BRD3 BACC1 BRF1 CDK2 ATF1 HDAC2 CBX7 GRHL3 CEBPB BICRA DTL CHD7 BCL3 CTBP1 FOXH1 BACH2 GABPA CHD4 ARID2 CNOT3 FOXF2 GTF2B ATR APOBEC3B FOSL1 FOXP1 ASXL1 EGR1 HDAC1 BANP ERCC2 FXR2 ETV4 BPTF FOXF1 GLI2 CBX2 BRD9 E2F1 EGR2 ETV6 CBFA2T3 EPCAM ESR2 BRCA2 BARX1 CBX1 ESRRA CSTF3 BRD2 GATAD2A CCNT1 GATA3 E2F3 E2F6 ASCL1 BATF3 FOXA1 EED EPAS1 ASH1L INTS11 CCND1 GPS2 BDP1 ATF2 CREB3L1 ERCC8 CDKN1B HDAC4 COBLL1 CXXC1 BATF ETV1 ASF1A FLI1 GATAD2B CBX5 HECTD1 HES5 BCOR CHAF1A DRAP1 HAT1 HES7 EBF3 DYRK1A ALKBH3 ELF4 HDAC6 ELK3 ELF2 HAND2 BCLAF1 CHD2 BCL6 CBX4
Column: 41598_2020_76203_MOESM12_ESM.docx-2-5-hmC
Caption: and top-20 negative are presented, the full list can be found in Supplementary Table **S3**  Supplementary Table S3

Genes (307): HOXC8 KAT7 HNRNPLL HOXD11 MRE11 IRF4 NCAPH2 IRF5 KDM5D PALB2 MAFB NR2F6 MAFG MDM2 NME2 HOXB7 JARID2 MEPCE KAT5 LCORL MPHOSPH8 MBD2 MTA3 LHX4 KDM4C PCGF6 HOXB8 NFAT5 NFYB IRF2 MYOCD LIN9 PHF2 NUTM1 LEO1 HNRNPH1 MAPK14 MITF HNRNPL HOXD4 NRF1 NR3C1 IRF8 MEF2A NUP98 NFE2L3 ONECUT2 IKZF1 NFE2L2 OGT NCOA4 MIF OVOL2 NCAPG PDX1 NFE2 NAB2 HNRNPK NCOR2 KAT8 MAF NKX2-8 NFIB PARP1 LMNA PCBP1 NIPBL KMT2B PAX8 L3MBTL3 MTHFD1 ID3 LDB1 MAP1LC3B MEF2C HMBOX1 KDM5C PARK7 ISL2 HOXA11 NKX3-1 PBX2 HOXD13 HMGN1 KDM3B KLF1 PHF8 MAP2K1 PAF1 MYBL1 LHX2 PBX3 HOXD9 MAFF LMTK3 MEIS1 IRF1 LRIF1 HNRNPUL1 ING5 JUNB KDM5A MTA2 ILF3 NR1H3 HOXD1 MCM3 PIAS4 PCF11 MED26 IRX5 LEF1 INO80 LCOR MCRS1 LYL1 LIG4 IKZF5 MORC2 MAX PBX1 NR4A1 NKX2-5 INTS3 KLF11 KMT2C ID1 MAML1 NR4A2 HMGB1 KLF4 MYCN MYF6 HNF4A KMT2D HMGA1 MLLT1 NETO2 MTF1 NR2F1 MED1 PIAS1 NEUROD1 NOTCH1 METTL3 HOXA5 MLLT3 INSR NELFE NR5A1 NR2E3 ISL1 MIXL1 JDP2 NR3C2 MYOD1 NR1H4 MAF1 HOXA13 IRF3 PCGF2 HMGB2 OTX2 HOXB4 HMGN3 HOXC5 PBXIP1 NKX2-1 NUP153 PITX3 LMO2 HNF4G MAPK1 LHX5 HOXB6 KDM6A PADI2 LMO1 NR1H2 NXF1 ORC2 OGA KCMF1 PGBD5 MEN1 IRX2 PHC1 NFKB1 LRWD1 MECP2 KDM4A NHLH1 NFATC1 PHF6 MBD3 NLRP2 MYB NELFA NOTCH3 PITX1 LMNB1 HOXB5 MAZ NEUROD2 HOXB13 MECOM HJURP HOXC13 KLF6 PAX7 PGR PHIP PBX4 PCBP2 IRF9 PAX6 MBD4 METTL14 NFIC MBD3L2 LARP7 MEOX2 KLF13 NR5A2 JMJD1C MYF5 HOXB2 MED25 MAFK MXD3 MED12 JUN JAZF1 KAT2B KAT2A HOXC11 KDM1A KDM5B NFE2L1 INTS12 KDM6B HNF1B NFKB2 ORC1 MYNN KDM3A NANOG MAML3 HNF1A KDM2B NR2F2 HOXC9 HNRNPC HOXB1 MYC PCGF5 HOXA9 MYOG ICE1 JMJD6 PAX5 NCAPG2 NKX6-1 HIRA KMT2A HIVEP3 NOS2 PCGF1 PHOX2B NFATC2 NR1D1 PLAG1 ICE2 NCOA1 ID2 KLF15 NR2C2 HOXA4 NR1I2 NFKBIA LHX6 NPAT NFYC MLXIP MTOR ING2 NONO NFYA NCOA2 IGF1 NKX2-3 NCOA3 KLF5 LMO3 HSF1 MSC INTS13 MXI1 JUND MYH11 HOXA6 MCM2 ID4 MYBL2 NCOR1 MEF2B L3MBTL2
Column: 41598_2020_76203_MOESM12_ESM.docx-2-HINFP
Caption: and top-20 negative are presented, the full list can be found in Supplementary Table **S3**  Supplementary Table S3

Genes (305): ZNF263 SNAPC2 TFAP2C SAFB2 ZFHX4 SMC3 PRDM14 TFEB SRSF4 ZC3H11A SRPK2 SRPK1 TRIM25 ZMYND8 YBX1 TRIM28 RFX5 YY1 TBL1Y PROX1 ZBTB24 UBE2I SPIN1 SNAPC5 PSMB5 SUPT6H TSC1 TBP RCOR1 RUNX1 PYGO2 XRCC5 ZNF83 UBTF SETD1A SOX9 TBX21 STAG1 PRDM4 ZNF207 SMARCA1 TFAP4 PRAME TRRAP TOE1 SUMO1 ZMYND11 SIRT3 PPARA ZNF532 TCF7L1 YEATS4 U2AF2 ZBTB4 YY2 UBP1 SNAPC4 WRN POU2F2 POU5F1 SMARCC2 SNRNP70 TP73 ZNF12 TARDBP ZBTB48 SMN1 SOX8 SAFB ZNF76 SMARCE1 TFAP2A ZNF581 SRSF9 SRF STAT3 SIX5 ZHX2 RBBP7 REL TP53 SIRT6 POU2AF1 PRKDC TERF1 SETDB1 WRNIP1 SMARCA5 ZFX TP53BP1 ZMYM2 ZBTB39 RB1 TCEA2 RUNX3 U2AF1 SREBF2 TEAD1 STAT2 NSD2 ZSCAN5B SVIL SCML2 RUVBL2 SIPA1 ZFP64 RAD21 TET1 STAT5B TLX1 XRN2 PPARGC1A TDRD3 ZIC2 SPDEF ZNF341 PRMT5 SMC1A ZNF92 TBL1XR1 SUPT20H SRSF7 TAF3 PRPF4 RBM25 TERF2 SALL3 ZBTB16 YAP1 SMAD4 RYBP RARB ZNF711 ZBTB44 ZNF266 SP4 REST TCFL5 VRK1 TFAM ZNF750 WDHD1 SAP30 STAT6 RBM22 ZNF84 ZBTB33 SP140 TCF12 RORC TFDP1 ZNF486 ZEB1 TTF2 RARA RBPJ TAF15 XBP1 RFX2 TAF2 TAF7 RUNX2 RUVBL1 SIRT7 TAF1 SP1 SETX SRCAP PTEN RBBP5 ZNF395 THAP4 SMAD2 SKP2 TBXT USF1 RBL1 SFMBT1 THAP11 SON RFX7 ZZZ3 SMAD5 RAG1 TET2 SPI1 RUNX1T1 POU2F3 SIN3A TAL1 STAT4 XRCC4 SNAPC1 SOX2 ZFP42 RING1 SS18 PSIP1 RBL2 PPARG VDR TFCP2 TBX5 SUPT5H ZNF768 RLF ZBTB7A SALL4 TCF7L2 USF2 RBP1 WDR5 VEZF1 TCF21 TCF4 TWIST1 ZMIZ1 ZNF217 WWTR1 RELA SMARCA4 ZNF143 SOX10 TEAD4 SFPQ SRSF3 SMAD1 SUZ12 RBFOX2 SMCHD1 RXRA SOX17 TET3 STAG2 PSMD1 TSHZ1 ZNF366 SMARCC1 THAP1 SIX1 SNAI2 SREBF1 SATB1 PRKCQ UBE3A PTBP1 SOX11 SOX3 SRSF1 TCF3 SOD1 PRMT1 SMC4 ZNF3 ZNF165 SIX2 ZNF516 ZNF280D SMAD3 RAD51 SMARCA2 SUMO2 TBX2 RPA1 SMARCB1 ZBTB10 GTF3C1 SF3B1 RPA2 SLBP ZNF281 USP7 STAT5A ZSCAN5A ZNF644 SIRT1 RBM39 WIZ TP63 SAG ZNF639 PRDM11 TOP1 ZBTB17 TOP2B SKI ZKSCAN1 ZNF384 RNF2 STAT1 ZBTB2 TLE3 ZNF274 ZC3H8 POU3F2 SSRP1 POU2F1 PRDM1 RAG2 RELB SP2 TOP2A TRIM24 TRPS1 ZEB2
Column: 41598_2020_76203_MOESM12_ESM.docx-2-PML
Caption: and top-20 negative are presented, the full list can be found in Supplementary Table **S3**  Supplementary Table S3

Genes (370): CHMP5 CEBPD PADI2 GZMB MVB12B CASP7 CDK18 BCL2L14 CD274 VAMP5 TLR3 SOCS1 RBM25 ACSL1 GBP2 CCL2 B2M MAFB EIF2AK2 MAX SPTLC2 GMPR PNPT1 GJA4 ANXA2R ARG2 SOCS2 C1S IDO1 LGALS9 BCL3 THBD IFI16 COMMD3 HK2 TRIM14 HELZ2 CLEC2B TLR7 HLA-C CD38 ANKFY1 CES1 FBXO6 C4orf33 IMPA2 EHD4 MYD88 CRP ALDH1A1 CDKN1A CYTH1 CXCL9 PDGFRL PTMA MCUB GCH1 MCOLN2 SLC1A1 NAPA PDK1 NAMPT GPATCH11 IGFBP2 MT1M AQP9 CX3CL1 SLC15A3 PLIN2 JAK2 TREX1 IL1R1 PSMB9 GTPBP1 ZNF385B ATP10D ELF1 MT1X STAT3 AHNAK2 FLT1 IL15 SLC16A1 DCP1A CD80 ETV7 RAB27A OGFR IL1RN IRF1 STAP1 TLK2 S100A8 CPT1A RASGEF1B HESX1 JADE2 RGS1 SECTM1 TFEC CCL8 TIMP1 HLA-G DUSP5 FKBP5 ADAR B4GALT5 TRIM21 SERPINE1 CD74 PARP12 ZBTB21 APOL6 CGAS FAM241A TRIM5 SIRPA DEFB1 STARD5 PXK FNDC4 MICB GBP1 MT1H STAT2 MX2 MASTL BUB1 KIAA0040 GPX2 ODC1 NDC80 IFI27 YBX3 TMEM268 RASSF4 STEAP4 LGMN CREB3L3 TENT5C IL15RA MT1G COXFA4L3 MYOF AKT3 P2RY6 IFIH1 OAS3 BTN3A3 PML SERPING1 CMTR1 PMM2 OAS1 SMAD3 CCL5 PLEKHA4 NFIL3 RETREG1 MAP3K14 IFIT2 RIPK2 SERPINB9 IFITM3 GBP4 TCF7L2 SLFN5 ANKRD22 FZD5 IFIT1 PLSCR1 SPATS2L GBP5 DDX60 PABPC4 RNF24 DEPP1 RIGI LAMP3 ATF3 ALYREF NRN1 UBE2L6 BMAL1 SCARB2 MX1 VEGFC GK ULK4 GEM SAA1 TNFAIP3 CCL4 CCDC92 PNRC1 HES4 CD163 MKX XAF1 LAP3 PRAME MS4A4A ENPP1 ZBP1 SAMD4A AMPH NCF1 SNN TYMP LY6E GAK APOBEC3A NMI HERC6 TMEM140 ISG15 TRIM25 EXT1 ERLIN1 ADAMDEC1 HLA-F LGALS3 MAB21L2 HEG1 IFI44L SLC25A30 SCO2 TNFAIP6 TNFSF13B UPP2 PUS1 NEURL3 CCNA1 DYNLT1 GCA TNFRSF10A CTCFL MTHFD2L VMP1 ZC3HAV1 EPAS1 TMEM51 TAGAP PIM3 IRF9 SPSB1 CYP1B1 TXNIP CFB DTX3L TAP2 HSH2D TRAFD1 CLEC4E OAS2 PI4K2B FFAR2 TAP1 SLC25A28 RPL22 FCGR1A ST3GAL4 TBX3 RNF114 IL6ST TMEM255A N4BP1 IFITM2 SSBP3 IFI35 NUP50 IFITM1 RBCK1 GALNT2 CD69 MAFF RTCB PLAAT4 IRF2 NOS2 NOD2 IFIT3 GLRX IFIT5 IFI30 GLIPR2 IFNGR1 ARHGEF3 PRKD2 G6PC1 FUT4 MARCKS FNDC3B JUNB ABTB2 CSRNP1 IFI44 CCL19 SUN2 BAG1 NPAS2 NCOA3 UNC93B1 OPTN LRG1 IFI6 CCR1 RNF19B EPSTI1 MCL1 IRF7 DHX58 SAMHD1 IL17RB LIPA ISG20 PPM1K STAT1 APOL2 BLZF1 NT5C3A PSMB8 PFKFB3 LMO2 DDIT4 PHF11 MSR1 WARS1 APOL3 IFNLR1 CD9 HLA-E MT1F TENT5A BATF2 ADM ETV6 ANGPTL1 SP110 RNASE4 CXCL10 GTPBP2 MAP3K5 CDK17 RTP4 RNF213 GBP3 TRIM38 BLVRA CRY1 EIF3L CCND3 PMAIP1 RSAD2 WHAMM APOL1 USP18 HPSE TDRD7 CLEC4D OASL ABLIM3 TNFSF10 BST2 AIM2 LEPR SQLE CXCL11 TRIM34 DDX3X
Column: 41598_2020_76203_MOESM10_ESM.xls-IFN_type_I_csv-Gene_name
Caption: and 224 in both gene bodies and promoter areas (Fig. 5D and Supplementary Table **S1**)  Supplementary Table S1

Paper: PMC7644757
